Source: Rummagene, which extracts columns of genes from supplementary tables. Genes are given as human symbols even where the study used another organism, and not in the table's order.

Genes (5): CXCL10 CXCL11 CXCL9 IFNG IL2
Column: 262_2025_4247_MOESM6_ESM.pdf-1-Target_Gene

Paper: PMC12715080
